Paper: PMC7913806
Gene lists read by software from the paper's tables and supplementary files (Rummagene). Names were converted to human gene symbols, whatever the organism studied; row order is not kept.

Column: ijms-22-01551.nxml--Target
Caption: is in course to explore AMG 509, an anti-STEAP1 antibody, in mCRPC patients (NCT04221542, **Table 3**)  The clinical trial data of antibody–drug conjugates in prostate cancerSTEAP1TROP2PSMACD46B7-H3
Genes (5): CD276, CD46, FOLH1, STEAP1, TACSTD2
